Source: Rummagene, which extracts columns of genes from supplementary tables. Genes are given as human symbols even where the study used another organism, and not in the table's order.

Genes (6): C2, C3, C4A, C5, C6, C7
Column: 41598_2025_Article_7301.nxml-Table_4-Index; 41598_2025_Article_7301.nxml-Table_5-Index

Paper: PMC12217161
